Paper: PMC11059366
Gene lists read by software from the paper's tables and supplementary files (Rummagene). Names were converted to human gene symbols, whatever the organism studied; row order is not kept.

Column: 12276_2024_1202_MOESM2_ESM.xlsx-3_UTR_Library-Supplementary_Table_1_PD-specific_3_UTR_library
Genes (408): ABAT, ADCY5, ADCY6, ADORA2A, AGTR2, AKT1, AKT2, AKT3, ALDH1A1, ALK, APAF1, APBA1, ARRB2, ASCL1, ATF2, ATG12, ATG5, ATP5F1A, ATP5F1B, ATP5F1C, ATP5F1D, ATP5F1E, ATP5MC1, ATP5MC2, ATP5MC3, ATP5PB, ATP5PD, ATP5PF, ATP5PO, ATP7A, ATXN2, BMAL1, CACNA1A, CACNA1B, CACNA1C, CALM1, CALM2, CALM3, CALML3, CALML5, CALML6, CALY, CAMK2A, CAMK2B, CAMK2D, CAMK2G, CASK, CASP2, CASP3, CASP6, CASP7, CASP9, CAV2, CCNE1, CCNE2, CDKN1C, CHRM5, CHRNA4, CHRNA6, CHRNB2, CLOCK, CNR1, COMT, COX4I1, COX4I2, COX5A, COX5B, COX6A1, COX6A2, COX6B1, COX6B2, COX6C, COX7A1, COX7A2, COX7A2L, COX7B, COX7B2, COX7C, COX8A, COX8C, COXFA4, COXFA4L2, CPLX1, CREB1, CREB3, CREB3L2, CREB3L3, CREB3L4, CREB5, CSNK1D, CSNK1E, CTNNB1, CXCL12, CYC1, CYCS, DAO, DBH, DDC, DKK1, DMRTA2, DRD1, DRD2, DRD4, DRD5, DTNBP1, EN1, EN2, EPRS1, FGF20, FLNA, FOS, FOXA1, FOXA2, FZD1, GBX2, GCH1, GDNF, GLI1, GLI2, GNA11, GNA14, GNA15, GNAI1, GNAI2, GNAI3, GNAO1, GNAQ, GNAS, GNB1, GNB2, GNB3, GNB4, GNB5, GNG10, GNG11, GNG12, GNG13, GNG2, GNG3, GNG4, GNG5, GNG7, GNGT1, GNGT2, GPR37, GRIA1, GRIA2, GRIA3, GRIA4, GRIN2A, GRIN2B, GSK3B, HIF1A, HPRT1, HTR1A, HTR1B, HTR2A, HTRA2, ITGAM, ITGB2, ITPR1, ITPR2, ITPR3, KCNA2, KCNJ3, KCNJ5, KCNJ6, KCNJ9, KIF5A, KIF5B, KIF5C, KLF16, LIN7A, LIN7B, LIN7C, LMX1A, LRP6, LRRK2, LRTOMT, MANF, MAOA, MAOB, MAP1LC3A, MAP1LC3B, MAPK10, MAPK11, MAPK12, MAPK13, MAPK14, MAPK15, MAPK8, MAPK9, MFN1, MFN2, MOXD1, MSX1, MTERF3, NDUFA1, NDUFA10, NDUFA11, NDUFA12, NDUFA13, NDUFA2, NDUFA3, NDUFA5, NDUFA6, NDUFA7, NDUFA8, NDUFA9, NDUFAB1, NDUFB1, NDUFB10, NDUFB11, NDUFB2, NDUFB3, NDUFB4, NDUFB5, NDUFB6, NDUFB7, NDUFB8, NDUFB9, NDUFC1, NDUFC2, NDUFC2-KCTD14, NDUFS1, NDUFS2, NDUFS3, NDUFS4, NDUFS5, NDUFS6, NDUFS7, NDUFS8, NDUFV1, NDUFV2, NDUFV3, NEUROD1, NEUROG2, NHERF1, NKX2-2, NKX6-1, NPR1, NPY2R, NQO1, NR4A2, NSG1, NSG2, OPRK1, OPRM1, OR56A1, OR56A4, OR5T1, OTX2, PALM, PARK7, PDE1B, PHOX2A, PHOX2B, PINK1, PITX3, PLCB1, PLCB2, PLCB3, PLCB4, PNKD, PPFIA1, PPFIA2, PPFIA3, PPFIA4, PPIF, PPP1CA, PPP1CB, PPP1CC, PPP1R1B, PPP2CA, PPP2CB, PPP2R1A, PPP2R1B, PPP2R2A, PPP2R2B, PPP2R2C, PPP2R2D, PPP2R3A, PPP2R3B, PPP2R3C, PPP2R5A, PPP2R5B, PPP2R5C, PPP2R5D, PPP2R5E, PPP3CA, PPP3CB, PPP3CC, PRKACA, PRKACB, PRKACG, PRKCA, PRKCB, PRKCG, PRKN, PRKX, PRMT5, PTGER1, RAB3B, RET, RGS4, RGS8, RGS9, RPS27A, RSPO2, RYK, SCN1A, SDHA, SDHB, SDHC, SDHD, SEPTIN5, SFRP1, SFRP2, SHH, SLC18A1, SLC18A2, SLC22A1, SLC22A3, SLC25A31, SLC25A4, SLC25A5, SLC25A6, SLC6A2, SLC6A3, SNAP25, SNCA, SNCAIP, SNCB, SNCG, SOD1, SOX2, SQSTM1, STAT3, STX1A, STXBP1, SULT1A3, SYN1, SYN2, SYN3, SYT1, SYT10, SYT11, SYT12, SYT13, SYT15, SYT17, SYT2, SYT3, SYT4, SYT5, SYT6, SYT7, SYT8, SYT9, TACR3, TGFB1, TGFB2, TH, TIAM1, TOMM20, TOMM22, TOMM40, TOMM5, TOMM6, TOMM7, TOMM70, TOR1A, TSPOAP1, TYR, UBA1, UBA52, UBA7, UBB, UBC, UBE2G1, UBE2G2, UBE2J1, UBE2J2, UBE2L3, UBE2L6, UCHL1, UNC13B, UQCR10, UQCR11, UQCRB, UQCRC1, UQCRFS1, UQCRH, UQCRHL, UQCRQ, VAMP2, VDAC1, VDAC2, VDAC3, VEGFA, VEGFD, VPS35, WNT1, WNT2, WNT3, WNT3A, WNT5A, WNT9B

Column: 12276_2024_1202_MOESM9_ESM.xlsx-Tabelle1-Supplementary_Table_8_List_of_all_potential_target_genes_of_at_least_one_miRNA
Genes (213): ABAT, ADCY5, ADCY6, ADORA2A, AGTR2, AKT2, AKT3, ALK, ASCL1, ATF2, ATG12, ATG5, ATP7A, CACNA1A, CACNA1B, CACNA1C, CALM1, CALM2, CALM3, CAMK2A, CAMK2D, CAMK2G, CASK, CASP2, CASP3, CASP6, CASP7, CASP9, CAV2, CDKN1C, CHRM5, CHRNA4, CHRNB2, CLOCK, CNR1, COMT, COX4I2, COX6C, COX8C, COXFA4, CPLX1, CREB1, CREB3, CREB3L2, CREB3L4, CREB5, CSNK1E, CTNNB1, CXCL12, CYCS, DBH, DDC, DKK1, DMRTA2, DRD2, DRD4, DRD5, EN2, FOS, FOXA1, GCH1, GDNF, GLI1, GLI2, GNAI1, GNAI2, GNAI3, GNAO1, GNAQ, GNB1, GNB4, GNB5, GNG10, GNG12, GNG2, GNG4, GNG7, GNGT1, GPR37, GRIA1, GRIA2, GRIA3, GRIA4, GRIN2A, GRIN2B, GSK3B, HPRT1, HTR2A, ITGAM, ITGB2, ITPR1, ITPR2, ITPR3, KCNJ3, KCNJ5, KCNJ6, KCNJ9, KIF5A, KIF5B, KIF5C, KLF16, LIN7A, LIN7B, LIN7C, LRP6, LRRK2, MAP1LC3B, MAPK10, MAPK11, MAPK12, MAPK14, MAPK8, MAPK9, MFN1, MFN2, MSX1, NDUFA10, NDUFA5, NDUFA6, NDUFA8, NDUFB4, NDUFB6, NDUFC2, NDUFV3, NEUROD1, NEUROG2, NHERF1, NKX2-2, NPR1, NPY2R, NQO1, NR4A2, OPRK1, OTX2, PDE1B, PHOX2A, PINK1, PLCB1, PLCB3, PLCB4, PNKD, PPFIA1, PPFIA2, PPFIA3, PPFIA4, PPIF, PPP1CB, PPP1CC, PPP2CA, PPP2CB, PPP2R2A, PPP2R2B, PPP2R2D, PPP2R5C, PPP2R5D, PPP2R5E, PPP3CA, PPP3CB, PRKACA, PRKACB, PRKACG, PRKCA, PRKCB, PRKCG, PRKX, RAB3B, RET, RSPO2, SCN1A, SDHC, SFRP1, SLC18A1, SLC18A2, SLC22A3, SLC6A2, SLC6A3, SNCA, SOX2, SQSTM1, STAT3, STX1A, STXBP1, SYN1, SYN3, SYT1, SYT11, SYT13, SYT2, SYT5, SYT9, TGFB2, TIAM1, TOMM20, TOMM40, TOMM7, TOMM70, TOR1A, TYR, UBE2G1, UBE2G2, UBE2J1, UBE2J2, UBE2L3, UBE2L6, UNC13B, UQCR10, UQCRB, UQCRHL, VAMP2, VDAC1, WNT3, WNT3A, WNT5A
